Paper: PMC9707105
Source: Rummagene, which extracts columns of genes from supplementary tables. Genes are given as human symbols even where the study used another organism, and not in the table's order.

Column: 12889_2022_Article_14703.pdf-2-Code; 12889_2022_Article_14703.pdf-4-Item; 12889_2022_Article_14703.nxml--Item
Caption: According to the requirement for the eigenvalue greater than 1, this study uses SPSS **2**  Exploratory factor analysis and reliability evaluation resultsEC1EC2EC3HC1HC2HC3HC4HA1HA2HA3SS1SS2ET1ET2ET3HE1HE2
Genes (9): BTNL2, EDN1, EDN2, EDN3, HLA-DRB1, KRT31, NPC2, PSMA2, TCF15
